Paper: PMC3547897
Source: Rummagene, which extracts columns of genes from supplementary tables. Genes are given as human symbols even where the study used another organism, and not in the table's order.

Column: cam-6-518.nxml--Symbol
Caption: domain of SYNJ2 that contains all five PRDs (Fig. 1). The list of positives (**Table 1**)  Table 1. Candidate SYNJ2 binding partners identified using protein arraysABL2ARHGEF7CTTNFYNGRAP2GRB2HCKITSN1LCKLYNNCK1NPHP1PACSIN3PIK3R2PLCG2PPP1R13BPSTPIP1SH3GL2SORBS2SORBS3SRCSNX9STAMTEC
Genes (24): ABL2 ARHGEF7 CTTN FYN GRAP2 GRB2 HCK ITSN1 LCK LYN NCK1 NPHP1 PACSIN3 PIK3R2 PLCG2 PPP1R13B PSTPIP1 SH3GL2 SNX9 SORBS2 SORBS3 SRC STAM TEC
